Paper: PMC10934858
Source: Rummagene, which extracts columns of genes from supplementary tables. Genes are given as human symbols even where the study used another organism, and not in the table's order.

Column: plants-13-00683.nxml-Table_1-Unnamed_0
Genes (5): EEF1A2 NAA50 QPCT SNN UBXN11
